Paper: PMC5802549
Gene lists read by software from the paper's tables and supplementary files (Rummagene). Names were converted to human gene symbols, whatever the organism studied; row order is not kept.

Column: 41408_2017_40_MOESM2_ESM.docx-0-Gene_name
Caption: of 62 genes with available evidence in myeloid neoplasms was used for deep sequencing (**Supplementary Table**)  Supplementary table
Genes (21): APC, ASXL1, BCOR, BCORL1, BTRC, CALR, CBL, CDH23, CEBPA, CFAP73, CFTR, CSF1R, CUX1, DDX41, DDX54, DHX29, DNMT3A, EED, ERBB4, ETV6, EZH2

Column: 41408_2017_40_MOESM2_ESM.docx-0-Gene_name_1
Caption: of 62 genes with available evidence in myeloid neoplasms was used for deep sequencing (**Supplementary Table**)  Supplementary table
Genes (20): ADGRV1, FLT3, GATA2, GNB1, IDH1, IDH2, IRF4, JAK2, JAK3, KDM6A, KIT, KMT2A, KRAS, LUC7L2, MECOM, MED12, NF1, NPM1, NRAS, PHF6

Column: 41408_2017_40_MOESM2_ESM.docx-0-Gene_name_2
Caption: of 62 genes with available evidence in myeloid neoplasms was used for deep sequencing (**Supplementary Table**)  Supplementary table
Genes (20): PRPF8, PTCH1, PTPN11, RAD21, RNF25, RUNX1, SETBP1, SF3B1, SIMC1, SMC3, SRSF2, STAG2, STAT3, SUZ12, TET2, TP53, U2AF1, U2AF2, WT1, ZRSR2
